Paper: PMC4745690
Gene lists read by software from the paper's tables and supplementary files (Rummagene). Names were converted to human gene symbols, whatever the organism studied; row order is not kept.

Column: oncotarget-06-28755-s008.xlsx-Table_S7_naive_28_DEEs-Unnamed_7
Caption: The resulting SPI values were comparable to those obtained from the lung adenocarcinoma analysis (**Supplementary Tables S7**)
Genes (25): ARMC10, CFL2, EFCC1, EIF1, GDF10, HLA-E, ID2, IL16, ITM2A, ITM2B, KANK3, LHFPL5, LYVE1, NTN4, OCIAD2, PDXDC1, PPP2CB, QKI, RASIP1, RNF5, RRAS, SELENOK, SEMA3B, TAMALIN, TRIM27

Column: oncotarget-06-28755.nxml--ENSEMBL_ID; oncotarget-06-28755.nxml--Gene_name; oncotarget-06-28755-s006.xlsx-Table_S5_Molecular_Functions-Table_S5_Molecular_functions_of_genes_in_Table_1_according_to_GeneCard_annotations; oncotarget-06-28755-s006.xlsx-Table_S5_Molecular_Functions-Unnamed_2
Caption: The best-performing DEGs (cutoff of P < 0.05, top **1**)  DESeq- and Cuffdiff-identified DEGs selected for the tumor vs. normal classification systemsAGTR1KIAA0907SLC50A1PAICSP4STX11C16orf59DAP3ETV4GABARAPL1PPATRADILRSPO1SERTM1SRPK1ST6GALNAC6TNXB
Genes (15): AGTR1, DAP3, ETV4, GABARAPL1, KHDC4, PPAT, RADIL, RSPO1, SERTM1, SLC50A1, SRPK1, ST6GALNAC6, STX11, TEDC2, TNXB
